Gene lists read by software from the paper's tables and supplementary files (Rummagene). Names were converted to human gene symbols, whatever the organism studied; row order is not kept.

Genes (39): AKT3, BDKRB1, BMP7, CCNA1, CEACAM5, CFTR, CTSV, CXCL10, DCN, DUSP1, EDNRB, EPHX2, ETV1, FAM3B, FN1, GDF15, GJA1, ICAM1, IL1B, IL1R1, INHBA, ITGA5, KAT2B, LEF1, LOXL2, LPA, MAT1A, MMP1, MMP9, NREP, ODC1, OSMR, P2RX7, PDZK1IP1, PTHLH, RORA, SERPINE1, SH3KBP1, SLPI
Column: 1471-2164-14-900.nxml--Symbol
Caption: nucleotide- or protein binding, protein secretion as well as receptor or enzyme activities. Table **3**  Top 20 up- and down-regulated custom selected genes in LESCFold change up-regulatedFN1CCNA1IL1BINHBASERPINE1GDF15PTHLHOSMRCXCL10MMP9IL1R1MMP1ICAM1ITGA5SH3KBP1AKT3LOXL2CEACAM5SLPIPDZK1IP1Fold change down-regulatedCRTAC1 -LPAETV1EDNRBBMP7NREPCFTRDCNRORALEF1BDKRB1GJA1FAM3BP2RX7KAT2BODC1EPHX2MAT1ACTSL2DUSP1NOV

Paper: PMC3880589
